Gene lists read by software from the paper's tables and supplementary files (Rummagene). Names were converted to human gene symbols, whatever the organism studied; row order is not kept.

Genes (6): APOL1, GLA, NPHS1, PKHD1, COL4A5, PODXL
Column: sfaf246.nxml-Table_1-Target_gene

Paper: PMC12415518
